Paper: PMC5486005
Gene lists read by software from the paper's tables and supplementary files (Rummagene). Names were converted to human gene symbols, whatever the organism studied; row order is not kept.

Column: ijms-18-01182.nxml--Predicted_Targets
Caption: towards therapy individualization. The reports described below are further summarized in Table 1 and **Table 2**  miRNAs as potential biomarkers of sensitivity to treatments in breast cancerBcl-2mTORNotch1BRCA1UCP2CCNJ and FUBP1MCL-1TFAME2F1
Genes (5): BCL2, BRCA1, E2F1, TFAM, UCP2
